Paper: PMC11245051
Gene lists read by software from the paper's tables and supplementary files (Rummagene). Names were converted to human gene symbols, whatever the organism studied; row order is not kept.

Column: media-1.xlsx-S8_Previous_ANX_replications-Unnamed_5
Genes (18): TMEM106B BTN1A1 PRR16 PDE4B FARP1 ESR1 SOX5 DRD2 NTRK2 TCEA2 MYH15 CDH2 CNTNAP5 PTPRD MAD1L1 MAP2 PCLO RAB27B

Column: media-1.xlsx-S13_Gene-Based_Association-Unnamed_6
Genes (87): ABT1 RBFOX1 WDR46 PBRM1 LRFN5 STIMATE CDH13 H3C11 ANKK1 ZKSCAN4 NFIB H1-5 FOXP1 BTN2A1 DCC H2AC16 YLPM1 RSRC1 H3C12 NT5DC2 FADS2 MUSTN1 MAML3 TOPAZ1 ITIH3 GABBR1 FADS1 GLT8D1 FEN1 CLOCK CNTNAP5 PSMG1 PTCH1 SNAP91 XKR4 TSNARE1 HMGN1 SPCS1 STAB1 ZSCAN16 DLST TMEM165 STIMATE-MUSTN1 BTN3A2 SYCE1L PFDN6 BTN1A1 TMX2 TMEM106B PCLO ITIH1 SELENOH ZKSCAN8 H2BC15 OR2B2 RGL2 TAOK3 ITIH4 TAPBP VAMP2 CYP7B1 PGBD1 NCAM1 NCOR2 UQCC5 BRWD1 TRMT61A CD40 TTC12 RAD51 DAXX PAX6 GNL3 ZBTB22 PROX2 SORCS3 H4C13 LSAMP FBXL17 BAHD1 NEK4 TMEM107 DRD2 ZDHHC5 STK24 ZDHHC21 RAB27B

Column: media-1.xlsx-S15_T-SMR_Brain-Unnamed_2
Genes (13): HMGN1 PSMG1 BTN3A2 GNL3 FURIN TMEM165 NEGR1 FADS1 SPCS1 NEK4 SLC12A5 CYP7B1 AREL1

Column: media-1.xlsx-S16_P-SMR_Brain-Unnamed_2
Genes (7): SCAMP1 NEK4 NCAM1 RAB27B CTNND1 PSMG1 SPRYD4

Column: media-1.xlsx-S17_M-SMR_Brain-Unnamed_2
Genes (16): STAB1 TMEM106B VAMP2 GLT8D1 TSNARE1 RAB27B PROX2 CDSN SLC12A5 ZBTB22 H2AC13 BTN3A2 MUSTN1 PSORS1C1 MDGA2 NT5DC2

Column: media-1.xlsx-S18_Concordant_T-SMR-Supplementary_Table_S18_Concordant_transcriptomic_SMR_between_brain_and_blood
Genes (23): BTN3A2 FADS1 GNL3 GLYCTK SRD5A3 ZNF304 RABAC1 HMGN1 PTCH1 FURIN ZDHHC5 PCCB CLOCK ZKSCAN7 SCAMP1 ZNF502 NEGR1 SPCS1 SYCE1L ZNF501 GET1 NEK4 GLT8D1

Column: media-1.xlsx-S19_Concordant_M-SMR-Supplementary_Table_S19_Concordant_transcriptomic_SMR_between_brain_and_blood; media-1.xlsx-S19_Concordant_M-SMR-Unnamed_5
Genes (131): PCDHA1 POM121L2 CD8A ACVR2A FGFR2 SLC12A5 FMNL2 FADS1 USP35 TMEM106B NEK4 CDSN MUSTN1 MED19 PSMC3 DAXX H2AC13 ANAPC15 RUNX1T1 FCHSD1 SPPL3 MAGI1 GRIA1 ANKK1 ZBTB22 YLPM1 KDM6B ITIH1 NLGN1 DNAH1 TRIM31 MAML3 ZSCAN9 TLR9 ATP6V0E1 STAB1 CTDSP2 SNF8 CHI3L2 RAB27B PLEKHO1 SYT2 NT5DC2 GLT8D1 PTCH1 FADS2 PES1 CLOCK GNA12 PSORS1C1 HDGF PTPN13 OSCAR MDH2 SEMA6C LDB3 LAMTOR4 ADK HIVEP2 RMDN3 CDK14 CRIP3 THRSP PAX6 ZNF501 CYP7B1 TTC12 VAMP2 PGPEP1 CYP11B1 SLC7A1 TOPAZ1 FRK MDGA2 FAM168B STAG3 AMIGO3 UBN1 CCDC32 HMGN1 PROX2 CTSA ANKRD9 CTC1 MARK3 GATAD2B NKX2-6 AS3MT LHFPL2 TSNARE1 MLN MYH15 TRMT61A ALG8 CLEC3B NCAM1 ZNF318 BRWD1 SELENOH PHGR1 RABAC1 RBP4 TCAIM ITIH3 CNNM2 PRCC PHF10 GPC2 NISCH CNMD ZC3H7B ZKSCAN7 TMEM108 CER1 GNL3 SMPD4 ZNF502 MVK RASGRP1 PPARGC1B ASS1 NPM1 STK24 VPS33A BTN3A2 FCER1G FAM135B TMEM107 TMEM42 HLA-C TAPBP
